Paper: PMC9362514
Source: Rummagene, which extracts columns of genes from supplementary tables. Genes are given as human symbols even where the study used another organism, and not in the table's order.

Column: 10209_2022_Article_901.nxml--Name
Caption: In the study, we had a total of **1**  The participants’ names as referred to in this paper, their age, gender, care home facility (pseudonymised) and role in the respective care homesR1R2R3R4R5R6R7R8R9C1C2C3C4C5C6C7C8C9
Genes (10): C2, C3, C4A, C5, C6, C7, C9, CD1A, CD1C, CD1D
